Paper: PMC13688508
Source: Rummagene, which extracts columns of genes from supplementary tables. Genes are given as human symbols even where the study used another organism, and not in the table's order.

Column: ao6c06316_si_002.pdf-11-Carboxylate
Genes (6): C2, C3, C4A, C5, C6, C7
